Paper: PMC11479476
Source: Rummagene, which extracts columns of genes from supplementary tables. Genes are given as human symbols even where the study used another organism, and not in the table's order.

Column: medi-103-e40031-s001.xlsx-Table_S1-Table_S1_282_Hydrogen_sulfide-related_genes_HSRG_obtained_from_the_GeneCards_database
Genes (204): ABCA1, ACP3, ADAM10, ADRB3, AGER, AGT, AHCY, AKT1, ANXA5, APP, AQP5, AQP8, AR, ATP2A3, ATR, CA2, CACNA1H, CALR, CASP3, CAT, CBS, CCAR2, CCL2, CCL5, CCN1, CCND1, CCR2, CD36, CD40LG, CD44, CD47, CDH1, CDK20, CDKN1A, CDO1, CFTR, COX5A, CP, CPQ, CS, CSN1S1, CTH, CTLA4, CX3CR1, CXCL10, CXCL8, CXCR2, CYCS, CYP19A1, CYP1A1, CYP1A2, CYP1B1, CYP2A13, CYP2A6, CYP2A7, CYP2B6, CYP2C18, CYP2C19, CYP2C8, CYP2C9, CYP2D6, CYP2E1, CYP2F1, CYP2J2, CYP2S1, CYP3A4, CYP3A43, CYP3A5, CYP3A7, CYP4B1, CYP4X1, CYP4Z1, EGF, EIF2AK3, ELAVL1, ELN, EPAS1, EPO, ESR2, ETHE1, F2RL3, FCGBP, FOXO1, G6PD, GAPDH, GCLC, GLO1, GOT1, GPBAR1, GSK3B, GSR, GSTA1, GSTM1, GSTT1, GUCY1A2, H6PD, HBG2, HIF1A, HINT1, HMOX1, HSP90AA1, HSPG2, ICAM1, IL10, IL1B, IL6, ITPR1, ITPR2, KCND2, KCNJ11, KCNJ5, KDR, KEAP1, KLK3, KRAS, LEP, LIAS, LIF, LOC102724560, LTF, MAOB, MAP2K1, MAPK1, MAPK14, MAPK3, MAPK8, MAPT, MOCS3, MPO, MPST, MT-CYB, MTHFR, MTOR, MTRR, NAMPT, NFE2L2, NFKB1, NGB, NLRP3, NOS1, NOS2, NOS3, NOX1, NOX4, NQO1, NR1H4, ODC1, OPRM1, OTUB1, P4HB, PARP1, PC, PGRMC1, PHLDA1, PIK3CB, PINK1, PLA2G7, PPP1CA, PRKCB, PRKG1, PRKN, PROS1, PTEN, PTGS2, PTPN1, QARS1, RAC1, RB1, RELA, ROCK1, ROCK2, RPS3, RYR1, SCN5A, SELENBP1, SHC1, SIRT1, SLC7A11, SOD1, SP1, SQOR, SULT1A1, SULT1A3, SUMF1, SUOX, TAC1, TFEB, TFF3, TGFA, TGFB3, TIMP1, TMT1B, TNF, TP53, TRADD, TRMU, TRPA1, TST, TSTD1, TXN, VEGFA, VIM, XRCC1, YY1
